Source: Rummagene, which extracts columns of genes from supplementary tables. Genes are given as human symbols even where the study used another organism, and not in the table's order.

Genes (351): ABHD2 ACTA1 ACTA2 ACTC1 ADAM8 ADRA2B ADSS2 AGO2 AMH AMPD1 ANGPTL4 ANKRD22 ANXA13 APOA4 AQP1 AREG ARF6 ARG1 ARHGAP30 ARL4C ASB9 ASPHD2 ATAD1 ATF4 AXL AZIN1 B2M B3GALNT1 BCR BDNF BID BMP2 BMS1 BRCA1 BST2 C1R C1S C4A C4BPA CA4 CASP10 CBLN4 CCDC60 CCL2 CCL3L1 CCL4 CCL5 CCN1 CCN2 CCND3 CCNJ CCR7 CD5 CD79A CD86 CDC42SE1 CDCA7 CEP55 CFH CHGB CHRM1 CHSY1 CILP CLDN6 CNN1 CNN3 CNPY3 COA7 CPEB1 CPT1C CSF2 CSN3 CXCL10 CXCL11 CXCL14 CXCL8 CYCS CYP26A1 DDIT3 DDX18 DDX21 DHX58 DKC1 DNASE1 DNTTIP2 DOCK8 DSCC1 EDN1 EDN3 EEF1E1 EHD4 EIF2AK2 EIF4A1 EMP1 ENC1 EPO ERO1A ETS1 EXOSC3 EZR F2 FABP5 FCGR1A FCGR2B FCGR3B FFAR4 FRMD6 FRMPD1 FST FUT8 GADD45A GADD45G GATA3 GBP1 GBP2 GBP4 GEM GHRL GJD3 GMPR GNL3 GNPNAT1 GPCPD1 GUCA2B HAMP HAS3 HBEGF HK2 HMGA1 HMGCR HMOX1 HNRNPAB HSPA1A HUS1 IDH3A IFI16 IFI44 IFIH1 IFIT1 IFIT2 IFIT3 IFIT5 IFITM1 IFNB1 IFRD1 IGFBP3 IL12A IL16 IL18 IL1A IL4I1 IL6 IL7 IMP3 IRAK3 IRF1 IRF6 IRF7 ISG15 ITGA2 ITGB1 JADE1 KCNN3 KCNN4 KLF10 KLF16 KLF4 KLF6 KRT18 KRT5 KRT8 LAG3 LARP6 LDLR LGALS8 LGALS9 LPAR2 LRP8 LRRC59 LTA LYSMD2 MCL1 MDM2 MEST MET MFGE8 MFSD2A MGLL MGP MLLT11 MMP13 MORC3 MT-ND6 MT1A MTERF3 MUC1 MX1 MX2 MYC MYH4 MYH6 MYLK MYOG NABP1 NAMPT NAV1 NDUFAB1 NIP7 NKRF NMB NOC4L NOP2 NOP56 NOP58 NOS3 NPM2 NPPB NUP43 OAS1 OAS2 OASL OLFM3 OLR1 OSTN OVGP1 P2RY10 P2RY2 PALM2AKAP2 PAQR7 PARP12 PARP14 PCDH18 PEA15 PFDN4 PGAM2 PGF PIK3AP1 PLAT PLAU PLCD4 PLEK2 PLK2 PLK3 PMAIP1 PML PNP POGK POLR3D PPARG PPP1R14B PPP1R18 PPP1R3C PRELID3B PRLHR PRNP PSMA5 PSMB10 PSMB8 PSMB9 PSME2 PTGER3 PTGS2 PTHLH PTPRB PUS1 PYGM QTRT2 RAB44 RAN RANBP1 RAP2A RASA2 RCAN1 RGS2 RGS4 RIGI RNASEL RPL12 RPS23 RSF1 S100A14 S100G SAMD9 SAT1 SCARB1 SCG2 SDC4 SDS SEMA6D SERPINA7 SERPINB1 SERPINE1 SERPINE2 SFN SFTPC SH2B3 SLC23A2 SLC25A25 SLC29A1 SLC2A1 SLC41A1 SLC7A1 SLC7A11 SLC7A2 SNAPC3 SNX31 SOCS3 SOX9 SPP1 SQLE STAT1 STAT2 STAT4 TAF4B TAP1 TAP2 TCN1 TCP1 TDRD7 TEAD4 TECPR2 TFRC TGFA TGFB1 THBS1 TINAGL1 TIPARP TMOD4 TNFRSF12A TNFSF10 TOMM20 TRA2B TRIM21 TRIM26 TTF2 TUBB2A UAP1 UBC UBD URB2 USP15 USP18 UTP3 VCAM1 VCL VEGFA VPS72 WDR3 ZBP1 ZBTB24 ZC3H7A
Column: 1746-6148-10-86-S1.docx-0-Gene
Caption: < 0.05, a total of 588, 96 and 673 transcripts were modified by the swH**1**  Additional file 1Supplementary Tables  Click here for file

Genes (386): AASS ABCA3 ABHD4 ACAD10 ACADL ACE2 ACOT4 ACOX2 ACP5 ADD3 ADGRF1 ADGRF5 ADM AGRP AGXT2 AK7 AKAP12 AKR1C1 AKR1C4 AKR1C8 ALDOC AMBP ANGPTL2 ANKRD28 ANKS4B ANPEP AOC1 APOC3 APOM ARSA ARVCF ATP8B4 ATP9A ATRNL1 AUH AVP BBOX1 BCAS1 BEST1 BNIP3L BTG2 C3 C5 CA11 CAMK4 CAT CBR1 CC2D2A CCPG1 CD3G CD59 CD82 CDH16 CES1 CFAP100 CFB CIMIP2B CLDN17 CLDN3 CLDN8 CMTM5 CNNM2 COL14A1 COL8A1 CP CROT CSAD CSDC2 CTSF CTSK CUL7 CYBRD1 CYP11A1 CYP39A1 CYP7A1 DAAM1 DAB2 DCT DDC DEFB1 DEPTOR DHCR24 DIO1 DKK3 DMTN DNAL4 DNMT3A DOK5 DPF3 DPP4 DUOX2 DUOXA2 DYNLT4 ECH1 EDARADD EFHC1 EFNA4 EHHADH ENO3 ENO4 ENPP2 ENTPD1 EPHX1 EPOR ERMP1 EXPH5 EXTL1 EXTL2 F5 FABP1 FABP7 FBP1 FBXO21 FGF9 FGFR1 FGFR2 FGFR4 FGL2 FMO5 FOLH1 FOLR1 FOLR2 FPGT FRY FTCD FZD3 GAL3ST1 GALNT15 GATM GC GCKR GFAP GLT8D1 GNA14 GNPDA1 GPNMB GPRC5B GPX3 GRB10 GRB7 GRIP1 GSN GSTA1 GSTT1 GUCY2C H2BC5 HABP2 HCST HEXB HEY1 HKDC1 HNF1A HNF1B HNF4A HPS1 HPS3 HS2ST1 HSD11B1 HSD3B1 HVCN1 HYAL1 HYKK ID3 IFT122 IFT80 IGF2R IGFBP1 IGSF1 IGSF8 IHH IP6K2 ITGB2 ITGB5 ITGB8 ITPR1 IYD JAK3 KANK1 KAZALD1 KCND2 KCNE3 KDM5B KLF11 KLF9 LDB3 LGALS3 LGR4 LHB LIPA LNPEP LONRF3 LOX LPAR1 LPIN1 LRRC71 LRRIQ3 LY75 LY96 LYPD1 MADCAM1 MAP3K1 MAP3K3 MAT1A MCOLN3 MEP1B MGRN1 MGST1 MITF MMP7 MORF4L1 MORN3 MT-ND5 MTHFR MUC13 MUC20 MXI1 MYCBPAP MYH7 N4BP2L1 NAGS NCF2 NCOA2 NCOA7 NEK11 NFATC1 NFE2L2 NHERF4 NME4 NPHP1 NPR1 NPR2 NR1H4 NR2F2 NREP OAZ3 OCA2 ODAD2 OPRL1 ORM1 OXCT1 OXTR P2RY1 PANK1 PAPLN PATJ PC PCDH7 PCK1 PCMTD1 PCOLCE2 PDCD4 PDK2 PDK4 PDZK1 PDZK1IP1 PECAM1 PEG10 PFKFB4 PGF PGLYRP4 PHEX PHGDH PHLPP1 PHTF1 PHYHIPL PIGR PIK3IP1 PIK3R5 PJVK PKIA PLA1A PLBD1 PLEKHH2 PM20D2 PMM1 PNPLA4 POU3F2 PPIL6 PPP2R2B PPP2R5A PPT2 PRM2 PRSS16 PSTPIP1 PTPRU RAB22A RAB3A RAMP1 RASGEF1A RBP2 RCCD1 RDH10 RDH12 RDH16 RFX5 RGN RGS22 RHBG RHOV RIT1 ROPN1 RSPH3 RSPH4A RTN4 RUNDC3A RUNX1T1 S1PR5 SAG SARAF SARDH SCD5 SCG5 SDC2 SELENOP SERPINF1 SFXN3 SH3GL3 SH3YL1 SHC3 SIRT2 SIT1 SLC15A2 SLC16A1 SLC16A12 SLC22A2 SLC26A11 SLC26A3 SLC27A1 SLC27A2 SLC2A11 SLC34A1 SLC34A3 SLC3A1 SLC44A4 SLC46A3 SLC5A1 SLC5A10 SLC7A7 SLC7A9 SLPI SMPDL3A SMPX SNX33 SOCS2 SPEF2 SULT2A1 SYNE1 SYTL3 TAS1R3 TBC1D16 TET1 TF TGFB3 TGFBR3 THBD THRB TLR1 TLR10 TLR6 TMEM59 TMX4 TNNI1 TNNI3 TNP2 TNXB TRIM55 TRPM7 TRPV6 TSNAXIP1 TSPAN1 TSTD1 TYRP1 UBR1 ULK1 UPK3A UROC1 USP47 VAV3 VLDLR VWA7 WWTR1 ZAN ZC3H6 ZNF395 ZNF652 ZSWIM3
Column: 1746-6148-10-86-S1.docx-1-Gene
Caption: < 0.05, a total of 588, 96 and 673 transcripts were modified by the swH**1**  Additional file 1Supplementary Tables  Click here for file

Paper: PMC4022123
